Paper: PMC9266251
Gene lists read by software from the paper's tables and supplementary files (Rummagene). Names were converted to human gene symbols, whatever the organism studied; row order is not kept.

Column: ijerph-19-08052.nxml--Gene
Caption: and TCF7L2 (p = 0.3832) showed no statistically significant difference in the two groups (**Table 3**)  Relative gene expression (reference gene ACTB)BAXBCL2CDK4CDKN2AGNB3TCF7L2
Genes (7): ACTB, BAX, BCL2, CDK4, CDKN2A, GNB3, TCF7L2

Column: ijerph-19-08052.nxml--Marker
Caption: and TCF7L2 (p = 0.3832) showed no statistically significant difference in the two groups (**Table 3**)  Relative gene expression (reference gene ACTB)BAXBCL2CDK4CDKN2AGNB3TCF7L2
Genes (6): BAX, BCL2, CDK4, CDKN2A, GNB3, TCF7L2
